Paper: PMC10110463
Source: Rummagene, which extracts columns of genes from supplementary tables. Genes are given as human symbols even where the study used another organism, and not in the table's order.

Column: 41587_2022_1525_MOESM12_ESM.xlsx-FigS5-GCSF
Caption: Source data for Supplementary Fig. S5
Genes (5): CCL2, CCL5, IFNG, IL6, TNF
